Paper: PMC11423069
Gene lists read by software from the paper's tables and supplementary files (Rummagene). Names were converted to human gene symbols, whatever the organism studied; row order is not kept.

Column: ADVS-11-2400469-s004.xlsx-Sheet1-Table_S2_Target_sites_used_in_this_study
Genes (5): GRIN2B PCSK9 VEGFA EMX1 PPP1R12C
